Paper: PMC11515271
Gene lists read by software from the paper's tables and supplementary files (Rummagene). Names were converted to human gene symbols, whatever the organism studied; row order is not kept.

Column: 12263_2024_757_MOESM9_ESM.xlsx-Suppl_Table_4A-Upstream_Regulator
Genes (6): IFNB1, MAP4K4, NCOA1, OGA, PDCD1, SCAP

Column: 12263_2024_757_MOESM11_ESM.xlsx-Suppl_Table_4B-Upstream_Regulator
Genes (8): ACOX1, CGA, CST5, DDIT3, ESR1, FOXO1, TARDBP, UCP1
